Paper: PMC5971138
Gene lists read by software from the paper's tables and supplementary files (Rummagene). Names were converted to human gene symbols, whatever the organism studied; row order is not kept.

Column: v1.xml-Table_2-Marker
Genes (18): CXCL13 CCL2 VCAM1 CXCL10 CXCL11 VEGFA CRP CCL4 CCL20 IL6 CCL15 TNF CXCL6 ICAM1 CXCL9 IL10 TNFSF10 CCL19
